Gene lists read by software from the paper's tables and supplementary files (Rummagene). Names were converted to human gene symbols, whatever the organism studied; row order is not kept.

Genes (10): ANG APOE CA9 CXCL8 MMP10 MMP9 SDC1 SERPINA1 SERPINE1 VEGFA
Column: v1.xml-Table_2-Biomarker

Paper: PMC4317370
